Paper: PMC9910798 (part 1 of 2)
Source: Rummagene, which extracts columns of genes from supplementary tables. Genes are given as human symbols even where the study used another organism, and not in the table's order.

Column: pcbi.1010847.s002.xlsx-TableB_Merged_list-NameB
Caption: Table A in **S1 Table**  Table A in S1 Table. PINOT Method. Table B in S1 Table. Merged list. Table C in S1 Table. FS>2. Table D in S1 Table. family.check. Table E in S1 Table. Original.enrichment. Table F in S1 Table. GOterms(LRRK2 only). Table G in S1 Table. functional.groups. Table H in S1 Table. RNA.QC. Table I in S1 Table. DEA.ranks. Table J in S1 Table. DEA.clusters. Table K in S1 Table. Coex.clusters. Table L in S1 Table Tissue specific ints. Table M in S1 Table. CAU-NAC-PUT-CR. Table N in S1 Table. enrichment(XLSX)  Click here for additional data file
Genes (1848): AAAS AAMP AARS1 AARS2 AASDHPPT ABCB7 ABCE1 ABCF1 ABCF2 ABCF3 ABHD10 ABL1 ABL2 ABLIM1 ACACA ACAD9 ACADM ACADSB ACAT1 ACAT2 ACIN1 ACLY ACO1 ACOT7 ACOT9 ACP1 ACSL3 ACSL4 ACSL5 ACTA1 ACTA2 ACTB ACTBL2 ACTC1 ACTG1 ACTG2 ACTL6A ACTN1 ACTN4 ACTR1A ACTR1B ACTR2 ACTR3 ADH5 ADRM1 ADSL ADSS2 AFDN AFF4 AFG3L2 AGK AGO1 AGO2 AGPS AHCY AHCYL1 AHDC1 AHNAK AHSA1 AIFM1 AIMP1 AIMP2 AK2 AK4 AK6 AKAP8 AKR1B1 AKR7A2 AKT1 AKT2 ALB ALDH18A1 ALDH1B1 ALDH2 ALDH5A1 ALDH7A1 ALDH8A1 ALDH9A1 ALDOA ALOX12B ALYREF AMOT ANAPC1 ANKFY1 ANKRD17 ANKS4B ANP32B ANP32E ANXA2 ANXA7 AP1B1 AP1G2 AP1M1 AP2A2 AP2B1 AP2M1 AP3B1 AP3D1 AP3M1 APEX1 APEX2 API5 APOA1 APOA4 APRT ARF3 ARF4 ARF5 ARF6 ARFGAP1 ARG1 ARHGAP15 ARHGDIA ARHGEF7 ARIH2 ARK2N ARPC1A ARPC1B ARPC2 ARPC4 ARPC4-TTLL3 ARPC5 ASCC3 ASNS ATAD1 ATAD3A ATAD3B ATG3 ATP13A1 ATP1A1 ATP2A2 ATP5F1A ATP5F1B ATP5F1C ATP5ME ATP5MF-PTCD1 ATP5MG ATP5PO ATP6V0A1 ATP6V1A ATP6V1B2 ATP6V1H ATRX ATXN10 ATXN2 ATXN2L ATXN7L3B AURKB AURKC AZGP1 BABAM2 BAG1 BAG2 BAG3 BAG5 BAX BCAS2 BCCIP BCKDK BCL2 BCLAF1 BCS1L BICD2 BLMH BLVRA BPNT1 BRCA2 BRIX1 BUB3 BYSL BZW1 C1QBP C1orf35 C1orf87 CA2 CACYBP CAD CALM1 CALM2 CALM3 CALML5 CALR CAMK1D CAMK2G CANX CAPN1 CAPN2 CAPRIN1 CAPZA1 CAPZA2 CAPZB CARM1 CASP14 CASP3 CASP8 CAT CBFB CBLB CBR1 CBS CBX3 CCAR1 CCDC43 CCDC47 CCL21 CCNA2 CCNT1 CCT2 CCT3 CCT4 CCT5 CCT7 CCT8 CD2BP2 CDC123 CDC23 CDC25A CDC27 CDC34 CDC37 CDC42 CDC42EP3 CDC45 CDC73 CDIPT CDK1 CDK11B CDK12 CDK2 CDK4 CDK5 CDK6 CDK9 CDKL3 CDKN2A CELF1 CENPF CEP170 CEP72 CETN3 CFAP20 CFAP65 CHD1 CHD1L CHERP CHGB CHTOP CIAO1 CIAO2B CIMIP4 CKAP2 CKAP4 CKAP5 CKMT1A CLASP2 CLIC1 CLIC4 CLN6 CLNS1A CLPB CLPP CLPX CLTC CLU CLUH CMAS CMPK1 CMTR1 CNBP CNIH4 CNN3 CNOT1 CNP COASY COIL COLGALT1 COMMD2 COPA COPB1 COPB2 COPE COPG1 COPG2 COPS2 COPS3 COPS4 COPS6 COQ8A CORO1C CORO7-PAM16 COX6C COXFA4 CPNE3 CPOX CPSF3 CPSF6 CPSF7 CPTP CRABP2 CRKL CS CSDE1 CSE1L CSK CSNK1A1 CSNK1D CSNK1E CSNK1G1 CSNK1G2 CSNK1G3 CSNK2A1 CSNK2A2 CSNK2B CSTB CSTF1 CSTF3 CTBP1 CTBP2 CTNNA1 CTNND1 CTPS1 CTSD CTTN CUEDC1 CUL1 CUL2 CUL3 CUL4B CUL5 CWC15 CXCL11 CYB5R3 CYC1 CYCS CYFIP1 CYFIP2 CYP51A1 CYREN DAD1 DAP3 DAPK1 DAPP1 DARS1 DBF4B DBN1 DBR1 DCAF7 DCAKD DCD DCPH1 DCPS DCTN1 DCTN4 DCXR DDAH2 DDB1 DDIT4 DDOST DDX1 DDX17 DDX19B DDX20 DDX21 DDX23 DDX39A DDX39B DDX3X DDX42 DDX46 DDX47 DDX5 DDX50 DDX54 DDX56 DDX6 DECR1 DEK DFFA DFFB DHCR24 DHCR7 DHRS7B DHX15 DHX16 DHX30 DHX36 DHX40 DHX57 DHX9 DIAPH1 DIDO1 DIMT1 DIS3 DKC1 DLD DLST DNAAF5 DNAJA1 DNAJA2 DNAJA3 DNAJB1 DNAJB6 DNAJB8 DNAJC2 DNAJC7 DNAJC9 DNM1 DNM1L DNM2 DOCK7 DPH5 DPM3 DPP9 DPYSL2 DPYSL3 DRG1 DRG2 DSC1 DSG1 DSP DSTN DTYMK DUX3 DVL1 DVL2 DVL3 DYNC1H1 DYNC1LI1 DYNLL1 DYRK2 E2F4 EARS2 EBP ECHDC1 ECHS1 ECI1 ECI2 ECPAS EDC3 EDC4 EEF1A1 EEF1A2 EEF1B2 EEF1D EEF1E1 EEF1G EEF2 EFHD2 EFTUD2 EHD4 EIF1AX EIF2A EIF2AK2 EIF2B1 EIF2B2 EIF2B3 EIF2B4 EIF2B5 EIF2S1 EIF2S3 EIF3A EIF3B EIF3CL EIF3D EIF3G EIF3I EIF3J EIF3K EIF3L EIF3M EIF4A2 EIF4A3 EIF4B EIF4E EIF4EBP1 EIF4G1 EIF5 ELAC2 ELAVL1 ELOC ELP1 ELP2 EMC1 EMD EML4 ENKUR ENO1 EOGT EPB41 EPB41L2 EPHX1 EPRS1 EPS8L2 ERG ERLIN1 ERLIN2 ERO1A ERP29 ERP44 ESD ESRRG ESYT1 ETF1 ETFA ETFB ETV5 EWSR1 EXOC2 EXOSC10 EXOSC4 EYA3 FAAP24 FABP5 FADD FADS1 FAF2 FAM107A FAM184A FAM47B FAM50A FAM90A1 FANCM FARSA FARSB FASN FASTKD1 FASTKD2 FASTKD4 FBL FCHSD1 FDFT1 FDPS FEN1 FERMT2 FH FHL1 FHOD1 FIS1 FKBP4 FLAD1 FLG FLG2 FLII FLNA FLNB FLNC FLOT1 FMR1 FRG1 FSCN1 FTSJ3 FUBP1 FUBP3 FUS FXR1 FXR2 FZD5 G3BP1 G3BP2 GAK GALK1 GAPDH GAPVD1 GARS1 GART GATAD2A GCAT GCDH GCLM GCOM1 GDI1 GEMIN4 GEMIN5 GEMIN8 GFM1 GFPT1 GGCT GIMAP8 GIT1 GLA GLMN GLOD4 GLRX3 GLUD1 GMPPA GMPS GNA12 GNA13 GNAI2 GNAI3 GNAS GNB2 GNE GNL2 GNL3L GOLGA2 GOLGB1 GORASP2 GOT1 GPATCH4 GPBP1L1 GRN GRPEL1 GRWD1 GSDMA GSK3A GSK3B GSPT1 GSR GSTK1 GSTM3 GSTP1 GTF2B GTF2H2 GTF2H2C GTF2I GTF3C1 GTF3C3 GTF3C4 GTF3C5 GTPBP1 GTPBP4 GTSF1 H1-3 H2AC18 H2AC19 H2BC3 H3-3A H3-3B H3C1 H3C7 H4C14 H4C15 HACD3 HADHA HADHB HAL HARS1 HAT1 HCFC1 HDAC1 HDAC2 HDAC6 HDGFL2 HDHD5 HDLBP HEATR3 HELLS HERC2 HIBCH HIC1 HIF1A HINT1 HINT2 HK1 HK2 HLTF HM13 HMGCS1 HMGN2 HMMR HNRNPA0 HNRNPA1 HNRNPA2B1 HNRNPA3 HNRNPAB HNRNPD HNRNPF HNRNPH1 HNRNPH2 HNRNPH3 HNRNPK HNRNPL HNRNPR HNRNPU HOGA1 HPRT1 HPX HRNR HROB HSD17B10 HSD17B11 HSD17B4 HSDL2 HSP90AA1 HSP90AB1 HSP90B1 HSPA1A HSPA1B HSPA4 HSPA4L HSPA5 HSPA8 HSPA9 HSPB1 HSPBP1 HSPD1 HSPE1 HSPH1 HTATSF1 HTT HUWE1 HYOU1 IARS1 IARS2 IDE IDH1 IDH2 IDH3A IDH3B IDH3G IDI1 IGF2BP1 IGF2BP2 IGF2BP3 ILF2 IMMT IMPDH2 INTS13 IPO11 IPO5 IPO7 IPO8 IPO9 IQGAP1 IQGAP3 IRAK1BP1 IRS1 IRS4 ITCH ITGB3BP ITIH4 ITPA IVD JHY KARS1 KCTD12 KCTD18 KDELR1 KDM4D KHDRBS1 KHSRP KIF21A KIF2A KIF2C KIF4A KIFBP KLC2 KNTC1 KPLCE KPNA3 KPNA4 KPNB1 KPRP KRT10 KRT14 KRT16 KRT17 KRT2 KRT23 KRT5 KRT6A KRT6B KRT73 KRT77 KRT78 KRT8 KRT80 KRT9 KTN1 L3MBTL3 LAMP2 LANCL2 LARP1 LARP4 LARP7 LARS2 LAS1L LATS1 LBR LDHA LDHAL6A LDHB LETM1 LGALS8 LIG3 LIMA1 LIMS2 LMAN1 LMF2 LMNA LMNB1 LMNB2 LOC102723713 LOC102724594 LPCAT1 LRBA LRP6 LRPPRC LRRC40 LRRC47 LRRC59 LRRK1 LRRK2 LRSAM1 LTA4H LTV1 LUC7L2 LUC7L3 LYPLA2 LYPLAL1 LYZ MACROD1 MAD2L1 MAGED2 MAGT1 MAIP1 MAP1B MAP2K1 MAP2K2 MAP2K3 MAP2K4 MAP2K6 MAP2K7 MAPK1 MAPK3 MAPK8IP2 MAPRE1 MAPT MARK2 MAT2A MAT2B MATK MATR3 MAZ MBP MCCC2 MCM2 MCM3 MCM5 MCM6 MCM7 MCMBP MDH1 MDH2 MDN1 ME2 MEMO1 METAP1 METAP2 METTL13 METTL2B MFN1 MFN2 MGST1 MICOS13 MID1 MIF MIPEP MKI67 MKNK2 MLLT3 MMS19 MMUT MOB1B MOGS MOV10 MPC2 MPRIP MPST MRGBP MRI1 MRNIP MRPL10 MRPL11 MRPL13 MRPL14 MRPL16 MRPL19 MRPL2 MRPL20 MRPL21 MRPL27 MRPL28 MRPL37 MRPL38 MRPL39 MRPL4 MRPL43 MRPL44 MRPL45 MRPL47 MRPL58 MRPL9 MRPS10 MRPS12 MRPS16 MRPS18A MRPS18B MRPS2 MRPS21 MRPS22 MRPS25 MRPS26 MRPS27 MRPS30 MRPS31 MRPS34 MRPS35 MRPS5 MRPS6 MRPS9 MRTO4 MSH2 MSH5 MSH6 MSI1 MSN MSTO1 MTA1 MTA2 MTCH2 MTDH MTHFD1L MTHFD2 MTOR MTREX MTX3 MYBBP1A MYDGF MYH10 MYH14 MYH2 MYH9 MYL1 MYL12A MYL12B MYL6 MYL9 MYO1B MYO1C MYO1D MYO1F MYO6 NAA10 NAA15 NAA50 NACA NAE1 NAF1 NAMPT NAP1L1 NAP1L4 NARS1 NASP NAT1 NAT10 NCAPD2 NCAPD3 NCAPG NCAPG2 NCBP1 NCBP3 NCCRP1 NCKAP1 NCLN NDRG1 NDUFA13 NDUFA5 NDUFA6 NDUFA9 NDUFAF3 NDUFAF7 NDUFB4 NDUFS1 NDUFS2 NDUFS3 NDUFS7 NDUFS8 NDUFV1 NECAP2 NEFL NEK1 NEK4 NEK6 NELFB NELFCD NEMF NEURL4 NFATC2 NHLRC2 NIBAN2 NIPSNAP1 NIPSNAP2 NKAP NKRF NMD3 NME1 NME1-NME2 NME7 NMT1 NNT NOC4L NOMO2 NONO NOP14 NOP58 NOSIP NPEPPS NPLOC4 NPM1 NRDC NSDHL NSF NSL1 NSUN2 NT5DC1 NT5DC2 NTMT1 NTPCR NUB1 NUCLEOLIN NUDC NUDCD1 NUDT19 NUDT2 NUDT21 NUMA1 NUP107 NUP133 NUP153 NUP155 NUP160 NUP188 NUP205 NUP50 NUP54 NUP62 NUP88 NUP93 NUP98 NUTF2 NXF1 NXN OAT OBI1 OCRL OGA OGDH OGT OPA1 ORC3 OSBP OSBPL9 OSTC OTUB2 OTUD4 OXA1L OXSR1 P4HB PA2G4 PABPC1 PABPC4 PADI4 PAF1 PAFAH1B1 PAFAH1B2 PAFAH1B3 PAICS PAK1 PAK2 PAK6 PAPSS1 PARG PARK7 PARP1 PBDC1 PBK PCBP1 PCBP2 PCK2 PCMT1 PCNA PCNP PDCD4 PDCD6IP PDCL PDE12 PDHA1 PDHB PDIA3 PDIA4 PDIA6 PDS5A PDXP PEBP1 PEPD PES1 PFKL PFKM PFKP PFN1 PGAM1 PGAM5 PGD PGK1 PGLS PGM1 PGM2 PGM3 PGP PHB1 PHB2 PHF20L1 PHGDH PHPT1 PIGT PIK3R1 PIP5K1A PISD PITRM1 PKD1 PKM PKN2 PKP1 PLCG1 PLEC PLK1 PLOD1 PLS1 PLS3 PML PMPCA PMPCB PMVK PNP POF1B POFUT1 POLA1 POLD1 POLD2 POLDIP3 POLE POLR1C POLR2B POLR2H POLR2L POLR2M POLR3A POLRMT POP1 POR POU5F1 PPA1 PPA2 PPAN-P2RY11 PPAT PPFIA1 PPIB PPIF PPIH PPIL1 PPIL4 PPM1H PPME1 PPP1CA PPP1CB PPP1CC PPP1R12A PPP1R7 PPP1R8 PPP2R1A PPP2R2A PPP4C PPP4R3A PPP6C PPP6R3 PRDX1 PRDX2 PRDX3 PRDX4 PRDX6 PREP PREPL PRKACA PRKAR1A PRKAR2A PRKAR2B PRKCI PRKCZ PRKDC PRKN PRKRA PRMT1 PRMT3 PRMT5 PRPF19 PRPF31 PRPF4 PRPF40A PRPF6 PRPF8 PRPS1 PRPS2 PRPSAP2 PRRC2C PRTFDC1 PSMA1 PSMA2 PSMA3 PSMA4 PSMA5 PSMA7 PSMB1 PSMB2 PSMB3 PSMB4 PSMB5 PSMB6 PSMC1 PSMC2 PSMC3 PSMC4 PSMC5 PSMC6 PSMD10 PSMD11 PSMD12 PSMD14 PSMD2 PSMD3 PSMD4 PSMD5 PSMD6 PSMD8 PSME3 PSME3IP1 PSMF1 PSMG1 PSPC1 PTBP1 PTCD3 PTGES3 PTGS2 PTP4A1 PTPN1 PTPN11 PTPN23 PTRH2 PUM1 PUS1 PYCR1 PYCR2 PYCR3 PYGB PYGL PYM1 QARS1 QNG1 QPCTL QRICH1 RAB10 RAB11A RAB11B RAB11FIP2 RAB12 RAB13 RAB14 RAB1A RAB1B RAB21 RAB29 RAB32 RAB34 RAB35 RAB38 RAB3C RAB3GAP2 RAB5A RAB5B RAB5C RAB7A RAB8A RABGGTB RAC1 RACK1 RAD21 RAD50 RAD51AP1 RAI14 RALYL RANBP1 RANBP2 RANGAP1 RAP1B RAP1GDS1 RAPGEF4 RARS1 RASL11B RAVER1 RB1 RBBP4 RBBP6 RBBP7 RBBP8 RBIS RBM12 RBM14 RBM14-RBM4 RBM17 RBM22 RBM25 RBM26 RBM39 RBM42 RBMS1 RCC1 RCC2 RCN2 RDX RECQL REPS1 RFC1 RFC3 RFC4 RFC5 RGS1 RGS2 RHBDD1 RHNO1 RHOA RHOT1 RIC8A RIF1 RING1 RIOK1 RIOX2 RIPK1 RIPK2 RIT1 RLIG1 RNF20 RNF40 RNH1 RNPEP RNPS1 RO60 ROCK2 RPA1 RPA3 RPAP3 RPL10 RPL10A RPL11 RPL12 RPL13 RPL14 RPL15 RPL17 RPL18A RPL19 RPL21 RPL22 RPL23 RPL23A RPL24 RPL26 RPL27 RPL27A RPL28 RPL29 RPL3 RPL30 RPL34 RPL35 RPL35A RPL36 RPL36A RPL36AL RPL37A RPL38 RPL39 RPL4 RPL5 RPL6 RPL7A RPL8 RPL9 RPLP0 RPLP1 RPLP2 RPN1 RPP25 RPP30 RPP38 RPS10 RPS11 RPS12 RPS13 RPS14 RPS15 RPS15A RPS16 RPS17 RPS18 RPS19 RPS2 RPS20 RPS21 RPS23 RPS24 RPS25 RPS26 RPS27 RPS27A RPS28 RPS29 RPS3 RPS3A RPS4X RPS4Y1 RPS5 RPS6 RPS6KA3 RPS6KB2 RPS7 RPS8 RPS9 RPSA RPTOR RRM1 RRP1 RRP12 RTCB RTRAF RUFY1 RUVBL2 S100A8 SACM1L SAE1 SAFB SAFB2 SAMHD1 SARS1 SART3 SBSN SCAMP3 SCCPDH SCEL SCFD1 SCO2 SCRIB SCYL2 SDAD1 SDHA SDHB SDHC SEC11A SEC16A SEC22B SEC23B SEC23IP SEC24A SEC24C SENP3 SEPTIN2 SEPTIN8 SEPTIN9 SERBP1 SERF1A SERF1B SERPINB12 SERPINB6 SERPINH1 SESN2 SETSIP SF1 SF3A1 SF3B1 SF3B2 SF3B3 SF3B4 SF3B5 SF3B6 SFN SFPQ SFXN1 SFXN4 SGPL1 SH3GL1 SH3GL2 SH3GL3 SHMT2 SKA3 SLC12A2 SLC16A1 SLC1A5 SLC25A1 SLC25A10 SLC25A11 SLC25A13 SLC25A22 SLC25A3 SLC25A4 SLC25A5 SLC25A6 SLC30A7 SLC37A4 SLC3A2 SLC7A5 SLFN5 SLIRP SLK SMAP1 SMARCA5 SMARCB1 SMARCC1 SMC1A SMC2 SMC4 SMN2 SMPD4 SMS SMTNL2 SMU1 SNAPIN SNCA SND1 SNRNP200 SNRNP40 SNRNP70 SNRPA1 SNRPB2 SNRPD1 SNRPD2 SNRPD3 SNRPE SNX27 SNX3 SNX6 SNX9 SON SP100 SPART SPATA22 SPATA24 SPATS2 SPIN1 SPRR1B SPTAN1 SPTLC1 SQSTM1 SRM SRP14 SRP54 SRP68 SRP72 SRP9 SRPK1 SRPRA SRPRB SRRM1 SRRM2 SRRT SRSF11 SRSF2 SRSF3 SRSF5 SRSF7 SSBP1 SSR4 SSRP1 ST13 STAC STAG2 STAT1 STAU1 STIP1 STK24 STK25 STK3 STK33 STK40 STN1 STOML2 STON2 STRAP STRBP STT3A STT3B STUB1 STXBP3 SUB1 SUCLA2 SUCLG1 SUCLG2 SUDS3 SUMO2 SUPT16H SUPT4H1 SUPT6H SUPV3L1 SURF4 TAB1 TACO1 TADA2B TAF4 TAF7L TAF9 TAGLN2 TALDO1 TAOK3 TARDBP TARS1 TARS2 TAS2R60 TBC1D22B TBCB TBCE TBL3 TCAF1 TCEA2 TCERG1 TCF25 TCOF1 TCP1 TCP10L TECR TELO2 TES TEX10 TFB2M TFG TFRC TGIF2LX TGM3 TGOLN2 THOC1 THOC2 THOC3 THOP1 THRAP3 THUMPD3 TIGAR TIMM13 TIMM21 TIMM23B TIMM29 TIMM44 TIMM50 TIPRL TK1 TKT TLE4 TLN1 TM9SF2 TM9SF3 TMCO1 TMED10 TMEM11 TMEM263 TMEM97 TMOD3 TMPO TMPRSS13 TMX1 TNPO1 TOE1 TOMM22 TOMM40 TOMM70 TOR1AIP1 TOR1AIP2 TP53 TP53BP1 TPI1 TPM1 TPM2 TPM3 TPP2 TPR TPT1 TRADD TRAF2 TRAP1 TRAPPC3 TRIB2 TRIM27 TRIP13 TRMT1 TRMT10C TRMT112 TSFM TSG101 TSLIG3A TSLIG3B TSN TSNAX TSPO TSR1 TTC27 TTC4 TTI1 TTK TTLL1 TTLL12 TUBA1A TUBA1B TUBA1C TUBA4A TUBAL3 TUBB TUBB1 TUBB2A TUBB2B TUBB3 TUBB4A TUBB4B TUBB6 TUBG1 TUBGCP2 TUFM TWF2 TXN TXNDC12 TXNDC17 TXNDC5 U2AF1 U2AF2 U2SURP UAP1 UBA1 UBA5 UBA52 UBA6 UBAP2 UBAP2L UBC UBE2D3 UBE2E1 UBE2I UBE2K UBE2L3 UBE2M UBE2N UBE2O UBE2Q1 UBE2S UBE2T UBE2Z UBE3C UBE4A UBR4 UBXN10 UCHL1 UCHL3 UCK2 UFD1 UFL1 UGDH UGGT1 UHRF1 UMPS UNC45A UPF1 UQCC1 UQCR10 UQCRB UQCRC1 UQCRC2 UQCRFS1 UQCRQ USO1 USP10 USP15 USP24 USP39 USP5 USP7 USP9X VARS1 VASH2 VCL VCP VDAC1 VDAC3 VGF VGLL4 VIM VMP1 VN1R1 VPS26A VPS29 VPS35 VPS45 VPS4A VTA1 WARS1 WASF1 WASF2 WASHC5 WDR1 WDR12 WDR18 WDR26 WDR5 WDR6 WDR77 WDR91 WIPF1 WRNIP1 WSB1 XIRP2 XPNPEP1 XPO1 XPO7 XPOT XRCC1 XRCC5 XRCC6 YARS1 YARS2 YBX1 YKT6 YME1L1 YTHDC2 YTHDF2 YTHDF3 YWHAB YWHAE YWHAG YWHAH YWHAQ YWHAZ YY1 ZAP70 ZC3H11A ZC3H15 ZC3HAV1L ZFAND5 ZMPSTE24 ZMYM5 ZNF598 ZNF622 ZNF638 ZRANB2 ZSCAN26 ZZZ3

Column: pcbi.1010847.s002.xlsx-TableC_FS_2-Name
Genes (409): ABCE1 ABLIM1 ACIN1 ACLY ACTA2 ACTB ACTBL2 ACTG1 ACTG2 ACTR2 ACTR3 ADRM1 AFF4 AFG3L2 AGO1 AGO2 AHCYL1 AHDC1 AIFM1 AKAP8 AKT1 ANKS4B AP2M1 AP3B1 APEX2 ARFGAP1 ARHGEF7 ARK2N ARPC1B ARPC2 ARPC4 ARPC5 ATP2A2 ATP5F1A ATP5MG ATP5PO ATRX AURKB BAG1 BAG2 BAG3 BAG5 BAX BUB1B-PAK6 C1orf87 CALM1 CALM2 CALM3 CAMK1D CAPZA1 CAPZA2 CAPZB CASP8 CBLB CBX3 CCDC43 CCT3 CCT5 CDC37 CDC42 CDC42EP3 CDK2 CDK5 CDKL3 CETN3 CFAP20 CHD1L CHGB CKAP5 CLTC CMAS CNP COPG2 COQ8A CSE1L CSNK1A1 CSNK1D CUEDC1 CXCL11 CYFIP1 CYREN DAPK1 DBF4B DBN1 DDB1 DDIT4 DDX5 DFFA DHX16 DIDO1 DIS3 DNAJA1 DNAJB6 DNAJB8 DNM1 DNM1L DUX3 DVL1 DVL2 DVL3 DYNC1H1 DYRK2 E2F4 ECHS1 EEF1A1 EEF1A2 EEF1G EEF2 EFHD2 EIF4EBP1 EMD ENKUR EPRS1 ESRRG FADD FAM184A FAM47B FAM90A1 FANCM FCHSD1 GAK GNA12 GNA13 GNAI2 GOLGA2 GSK3B GTF2I GTSF1 HACD3 HDAC6 HELLS HERC2 HIF1A HK1 HMMR HROB HSP90AA1 HSP90AB1 HSPA1A HSPA4 HSPA8 HSPA9 HSPB1 HSPD1 HSPH1 IQGAP1 ITCH ITGB3BP JHY KCTD18 KDM4D KIF2A KLC2 KPNB1 LAMP2 LARP4 LARP7 LAS1L LATS1 LDHA LDHB LGALS8 LIMA1 LMNB1 LMNB2 LRP6 LRRC47 LRRK1 LRRK2 MAGED2 MAP1B MAP2K3 MAP2K4 MAP2K6 MAP2K7 MAPT MATK MBP MDN1 MFN2 MLLT3 MMS19 MOGS MPC2 MPRIP MRGBP MRPL19 MRPL28 MSH2 MSN MTA1 MTHFD2 MYL12B MYL6 MYL9 MYO1B MYO1C MYO1D MYO1F NCBP3 NCLN NDUFAF7 NEK1 NEURL4 NFATC2 NKRF NPM1 NSL1 NTPCR NUCLEOLIN NUP107 NUP133 NUP160 OPA1 PADI4 PAK6 PCNA PDCL PFKP PHB1 PHF20L1 PIK3R1 PKM PLEC PLK1 POLD1 POLDIP3 POLE POU5F1 PPP1CA PPP1R12A PPP1R8 PPP2R1A PPP2R2A PRDX3 PRKACA PRKCZ PRKDC PRKN PRPF6 PSMC6 PSMD11 PSMD2 PSMD6 PSME3IP1 PTCD3 PYGB RAB10 RAB11A RAB11B RAB11FIP2 RAB1A RAB1B RAB29 RAB32 RAB38 RAB5A RAB5B RAB7A RAB8A RAC1 RACK1 RAD51AP1 RAI14 RANBP1 RANBP2 RAPGEF4 RBBP7 RBIS RBM39 RGS2 RHBDD1 RHOA RIF1 RIPK1 RIPK2 RIT1 RO60 RPAP3 RPL10A RPL11 RPL12 RPL13 RPL14 RPL17-C18orf32 RPL19 RPL21 RPL23 RPL23A RPL24 RPL3 RPL30 RPL34 RPL36A RPL9 RPLP0 RPS11 RPS13 RPS14 RPS15 RPS15A RPS16 RPS18 RPS19 RPS2 RPS20 RPS23 RPS27 RPS3 RPS3A RPS5 RPS6KB2 RPS7 RPS8 RPSA RUVBL2 SAMHD1 SCEL SCFD1 SEC16A SENP3 SERF1A SF3B1 SF3B2 SF3B3 SFN SFXN1 SH3GL1 SH3GL2 SH3GL3 SKA3 SLC25A1 SLC25A11 SLC25A22 SLC25A4 SLC25A5 SLC25A6 SMTNL2 SNAPIN SNCA SPATS2 SPTLC1 SQSTM1 SRPK1 SSR4 STAC STIP1 STK24 STK25 STK3 STK40 STN1 STUB1 SUPT4H1 TAOK3 TAS2R60 TBC1D22B TCEA2 TCF25 TGIF2LX TK1 TMOD3 TMPO TNPO1 TOR1AIP1 TP53 TPM1 TPM2 TPM3 TPR TPTEP2-CSNK1E TRADD TRAF2 TRAP1 TTC27 TTLL1 TUBA1A TUBA1C TUBB TUBB2A TUBB3 TUBB4A TUBB4B TUBB6 TUBG1 TUFM TXNDC12 UBXN10 UFD1 UQCRB USP39 VASH2 VDAC1 VGLL4 VIM VN1R1 VPS4A WSB1 XIRP2 YWHAB YWHAE YWHAG YWHAH YWHAQ YWHAZ ZAP70 ZFAND5 ZMYM5 ZRANB2

Column: pcbi.1010847.s002.xlsx-TableD_family_check-gene
Genes (406): ABCE1 ABLIM1 ACIN1 ACLY ACTA2 ACTB ACTBL2 ACTG1 ACTG2 ACTR2 ACTR3 ADRM1 AFF4 AFG3L2 AGO1 AGO2 AHCYL1 AHDC1 AIFM1 AKAP8 AKT1 ANKS4B AP2M1 AP3B1 APEX2 ARFGAP1 ARHGEF7 ARK2N ARPC1B ARPC2 ARPC4 ARPC5 ATP2A2 ATP5F1A ATP5MG ATP5PO ATRX AURKB BAG1 BAG2 BAG3 BAG5 BAX C1orf87 CALM1 CALM2 CALM3 CAMK1D CAPZA1 CAPZA2 CAPZB CASP8 CBLB CBX3 CCDC43 CCT3 CCT5 CDC37 CDC42 CDC42EP3 CDK2 CDK5 CDKL3 CETN3 CFAP20 CHD1L CHGB CKAP5 CLTC CMAS CNP COPG2 COQ8A CSE1L CSNK1A1 CSNK1D CUEDC1 CXCL11 CYFIP1 CYREN DAPK1 DBF4B DBN1 DDB1 DDIT4 DDX5 DFFA DHX16 DIDO1 DIS3 DNAJA1 DNAJB6 DNAJB8 DNM1 DNM1L DUX3 DVL1 DVL2 DVL3 DYNC1H1 DYRK2 E2F4 ECHS1 EEF1A1 EEF1A2 EEF1G EEF2 EFHD2 EIF4EBP1 EMD ENKUR EPRS1 ESRRG FADD FAM184A FAM47B FAM90A1 FANCM FCHSD1 GAK GNA12 GNA13 GNAI2 GOLGA2 GSK3B GTF2I GTSF1 HACD3 HDAC6 HELLS HERC2 HIF1A HK1 HMMR HROB HSP90AA1 HSP90AB1 HSPA1A HSPA4 HSPA8 HSPA9 HSPB1 HSPD1 HSPH1 IQGAP1 ITCH ITGB3BP JHY KCTD18 KDM4D KIF2A KLC2 KPNB1 LAMP2 LARP4 LARP7 LAS1L LATS1 LDHA LDHB LGALS8 LIMA1 LMNB1 LMNB2 LRP6 LRRC47 LRRK1 LRRK2 MAGED2 MAP1B MAP2K3 MAP2K4 MAP2K6 MAP2K7 MAPT MATK MBP MDN1 MFN2 MLLT3 MMS19 MOGS MPC2 MPRIP MRGBP MRPL19 MRPL28 MSH2 MSN MTA1 MTHFD2 MYL12B MYL6 MYL9 MYO1B MYO1C MYO1D MYO1F NCBP3 NCLN NDUFAF7 NEK1 NEURL4 NFATC2 NKRF NPM1 NSL1 NTPCR NUCLEOLIN NUP107 NUP133 NUP160 OPA1 PADI4 PAK6 PCNA PDCL PFKP PHB1 PHF20L1 PIK3R1 PKM PLEC PLK1 POLD1 POLDIP3 POLE POU5F1 PPP1CA PPP1R12A PPP1R8 PPP2R1A PPP2R2A PRDX3 PRKACA PRKCZ PRKDC PRKN PRPF6 PSMC6 PSMD11 PSMD2 PSMD6 PSME3IP1 PTCD3 PYGB RAB10 RAB11A RAB11B RAB11FIP2 RAB1A RAB1B RAB29 RAB32 RAB38 RAB5A RAB5B RAB7A RAB8A RAC1 RACK1 RAD51AP1 RAI14 RANBP1 RANBP2 RAPGEF4 RBBP7 RBIS RBM39 RGS2 RHBDD1 RHOA RIF1 RIPK1 RIPK2 RIT1 RO60 RPAP3 RPL10A RPL11 RPL12 RPL13 RPL14 RPL19 RPL21 RPL23 RPL23A RPL24 RPL3 RPL30 RPL34 RPL36A RPL9 RPLP0 RPS11 RPS13 RPS14 RPS15 RPS15A RPS16 RPS18 RPS19 RPS2 RPS20 RPS23 RPS27 RPS3 RPS3A RPS5 RPS6KB2 RPS7 RPS8 RPSA RUVBL2 SAMHD1 SCEL SCFD1 SEC16A SENP3 SERF1A SF3B1 SF3B2 SF3B3 SFN SFXN1 SH3GL1 SH3GL2 SH3GL3 SKA3 SLC25A1 SLC25A11 SLC25A22 SLC25A4 SLC25A5 SLC25A6 SMTNL2 SNAPIN SNCA SPATS2 SPTLC1 SQSTM1 SRPK1 SSR4 STAC STIP1 STK24 STK25 STK3 STK40 STN1 STUB1 SUPT4H1 TAOK3 TAS2R60 TBC1D22B TCEA2 TCF25 TGIF2LX TK1 TMOD3 TMPO TNPO1 TOR1AIP1 TP53 TPM1 TPM2 TPM3 TPR TRADD TRAF2 TRAP1 TTC27 TTLL1 TUBA1A TUBA1C TUBB TUBB2A TUBB3 TUBB4A TUBB4B TUBB6 TUBG1 TUFM TXNDC12 UBXN10 UFD1 UQCRB USP39 VASH2 VDAC1 VGLL4 VIM VN1R1 VPS4A WSB1 XIRP2 YWHAB YWHAE YWHAG YWHAH YWHAQ YWHAZ ZAP70 ZFAND5 ZMYM5 ZRANB2

Column: pcbi.1010847.s002.xlsx-TableG_functional_groups-cell_death
Genes (89): ACIN1 ACTB AIFM1 AKT1 ARHGEF7 AURKB BAG1 BAG3 BAG5 BAX CAMK1D CASP8 CDK5 DAPK1 DDB1 DDIT4 DDX5 DFFA DIDO1 DNAJA1 DNAJB6 DNM1L DYRK2 EEF1A2 FADD GNAI2 GSK3B HDAC6 HELLS HIF1A HSP90AA1 HSP90AB1 HSPA1A HSPA9 HSPB1 HSPD1 ITCH LATS1 LRP6 LRRK2 MAP2K4 MAP2K6 MAP2K7 MAPT MFN2 MRGBP MSH2 NPM1 OPA1 PHB1 PIK3R1 PLK1 PPP1CA PPP2R1A PRDX3 PRKCZ PRKDC PRKN RAB29 RACK1 RAI14 RHBDD1 RHOA RIPK1 RIPK2 RPL11 RPS3 RPS3A RPS7 RUVBL2 SFN SLC25A4 SLC25A5 SLC25A6 SNCA SPTLC1 SQSTM1 STK24 STK25 STK3 STK40 TP53 TRADD TRAF2 TRAP1 TXNDC12 VDAC1 VPS4A YWHAZ

Column: pcbi.1010847.s002.xlsx-TableG_functional_groups-intracellular_organisation
Genes (179): ABCE1 ABLIM1 ACTB ACTG1 ACTR2 ACTR3 AFG3L2 AHCYL1 AIFM1 AKAP8 AKT1 AP2M1 AP3B1 ARHGEF7 ARPC1B ARPC2 ARPC4 ARPC5 ATP2A2 ATRX AURKB BAG3 BAG5 BAX CALM1 CAMK1D CAPZA1 CAPZA2 CAPZB CCT3 CCT5 CDC37 CDC42 CDC42EP3 CDK2 CDK5 CDKL3 CFAP20 CKAP5 CLTC CNP COPG2 CSNK1A1 CSNK1D CYFIP1 DBN1 DNAJA1 DNAJB6 DNAJB8 DNM1 DNM1L DVL1 DVL2 DVL3 DYNC1H1 E2F4 EMD FANCM FCHSD1 GAK GOLGA2 GSK3B HDAC6 HIF1A HSP90AA1 HSP90AB1 HSPA1A HSPA4 HSPA8 HSPA9 HSPD1 IQGAP1 JHY KIF2A KLC2 KPNB1 LAMP2 LARP7 LATS1 LIMA1 LMNB1 LRRK2 MAP1B MAP2K7 MAPT MBP MDN1 MFN2 MPC2 MSN MYL9 MYO1B MYO1C MYO1D MYO1F NDUFAF7 NEK1 NFATC2 NPM1 NSL1 OPA1 PHB1 PIK3R1 PLEC PLK1 PPP1R12A PPP2R1A PRDX3 PRKACA PRKCZ PRKDC PRKN PSMC6 RAB10 RAB11A RAB11B RAB1A RAB1B RAB29 RAB32 RAB38 RAB5A RAB5B RAB7A RAB8A RAC1 RACK1 RAD51AP1 RANBP1 RGS2 RHOA RO60 RPL11 RPL23A RPL24 RPL3 RPLP0 RPS14 RPS15 RPS19 RPS23 RPS27 RPS3 RPS5 RPSA RUVBL2 SCFD1 SEC16A SFN SH3GL3 SKA3 SLC25A22 SLC25A4 SLC25A5 SLC25A6 SNAPIN SNCA SQSTM1 STAC STK24 STK25 STN1 STUB1 TMOD3 TOR1AIP1 TP53 TPM1 TPR TTLL1 TUBB TUBB4A TUBG1 UBXN10 VDAC1 VIM VPS4A YWHAE YWHAH YWHAZ

Column: pcbi.1010847.s002.xlsx-TableG_functional_groups-metabolism
Genes (119): ACTB ADRM1 AGO1 AGO2 AIFM1 AKT1 AURKB BAG2 BAG3 BAG5 BAX CALM1 CASP8 CBLB CDC37 CDC42 CDK2 CDK5 CSNK1A1 CSNK1D DAPK1 DBF4B DDB1 DDIT4 DDX5 DFFA DIS3 DNAJA1 DNM1L DVL1 DVL2 DVL3 ECHS1 EEF1A1 EEF1A2 GNA12 GNAI2 GOLGA2 GSK3B HDAC6 HERC2 HIF1A HSP90AA1 HSP90AB1 HSPA1A HSPA8 HSPB1 IQGAP1 ITCH KDM4D LAMP2 LATS1 LRP6 LRRK1 LRRK2 MAP2K3 MAP2K6 MAP2K7 MAPT MSN MTA1 NPM1 PHB1 PIK3R1 PLEC PLK1 PPP1CA PPP1R12A PPP1R8 PPP2R1A PRDX3 PRKACA PRKCZ PRKDC PRKN PSMC6 PSMD11 PSMD2 PSMD6 PYGB RAB38 RAB7A RAB8A RAC1 RACK1 RANBP2 RGS2 RHBDD1 RHOA RIPK1 RIPK2 RPL11 RPL23 RPS3 RPS7 SAMHD1 SCFD1 SF3B3 SFN SH3GL2 SLC25A4 SLC25A5 SNCA SPTLC1 SQSTM1 STK3 STUB1 TAOK3 TP53 TRAF2 UBXN10 UFD1 VDAC1 VGLL4 VIM VPS4A YWHAB YWHAE YWHAG

Column: pcbi.1010847.s002.xlsx-TableG_functional_groups-transport
Genes (113): ABCE1 ACTB ACTG1 AHCYL1 AIFM1 AKT1 AP2M1 AP3B1 ARFGAP1 ARHGEF7 ATP2A2 BAG3 BAX CALM1 CAMK1D CBLB CDC37 CDC42 CDK5 CLTC CNP COPG2 CSE1L CXCL11 CYFIP1 DNAJA1 DNM1 DNM1L DVL1 DYNC1H1 EMD GAK GNAI2 GOLGA2 GSK3B HDAC6 HERC2 HIF1A HSP90AA1 HSP90AB1 HSPA1A HSPA4 HSPA8 HSPA9 HSPB1 HSPD1 KPNB1 LAMP2 LRRK2 MAP1B MAP2K6 MFN2 MPC2 MSN MYO1C NCBP3 NPM1 NUP107 NUP133 NUP160 PIK3R1 POLDIP3 PPP1R12A PRKACA PRKCZ PRKN RAB10 RAB11A RAB11B RAB1A RAB1B RAB29 RAB32 RAB38 RAB5A RAB5B RAB7A RAB8A RAC1 RACK1 RANBP1 RANBP2 RAPGEF4 RHBDD1 RPL11 RPL23 RPS15 SCFD1 SEC16A SFN SH3GL1 SH3GL2 SH3GL3 SLC25A22 SLC25A4 SLC25A5 SLC25A6 SNAPIN SNCA SQSTM1 STAC STK3 TNPO1 TP53 TPR UFD1 VPS4A YWHAB YWHAE YWHAG YWHAH YWHAQ YWHAZ
